Gene lists read by software from the paper's tables and supplementary files (Rummagene). Names were converted to human gene symbols, whatever the organism studied; row order is not kept.

Genes (5): SUPT20H, PLAC8, C9, C7, C5
Column: 42003_2024_6362_MOESM2_ESM.pdf-0-C11; 42003_2024_6362_MOESM4_ESM.xlsx-Supplemental_Figure_2-Unnamed_2

Paper: PMC11137003
